Paper: PMC8790293
Gene lists read by software from the paper's tables and supplementary files (Rummagene). Names were converted to human gene symbols, whatever the organism studied; row order is not kept.

Column: fcell-09-811585.nxml--Gene
Genes (12): CYP2A13 ADH1A CYP1A2 ADH7 ADH6 ADH4 ALDH3A1 ADH1C ADCY8 AKR1C4 CYP2B6 CYP2C18

Column: fcell-09-811585.nxml--Gene_1
Genes (11): CYP3A7 CYP2C19 GNGT1 RXRG CYP3A4 GSTA1 HSD3B1 HSD3B2 UGT1A7 UGT2B28 GNG13
